Paper: PMC4853519
Source: Rummagene, which extracts columns of genes from supplementary tables. Genes are given as human symbols even where the study used another organism, and not in the table's order.

Column: GuptaMCS000737.nxml--Gene_symbol
Caption: mutations were identified in five genes: MUM1L1c.284G>A, SASH3c.790A>G, SEC23Ac.1200G>C, NUP214c.2701C>T, and MAN1B1c.1000C>T (dbSNP, rs387906886) (**Table 2**)  List of genes with homozygous nonsynonymous coding mutations in both Patients 1 and 2 after whole-exome sequencingMUM1L1SASH3SEC23ANUP214MAN1B1
Genes (5): PWWP3B MAN1B1 SASH3 NUP214 SEC23A
